Paper: PMC10938863
Source: Rummagene, which extracts columns of genes from supplementary tables. Genes are given as human symbols even where the study used another organism, and not in the table's order.

Column: medscimonit-30-e942899.nxml-Table_1-OP-related_targets; medscimonit-30-e942899.nxml-Table_2-OP-related_genes
Genes (13): AKT1, EGFR, HDAC1, HMOX1, JUN, LEP, MAPK1, MAPK14, MAPK3, MAPK8, NFKB1, PIK3CA, TP53

Column: medscimonit-30-e942899.nxml-Table_1-Unnamed_4
Genes (13): CHGA, G6PD, GHRL, HMOX1, IL18, IL22, LEP, MAPK1, MAPK14, MAPK3, MAPK8, NFKB1, TP53

Column: medscimonit-30-e942899.nxml-Table_6-Target
Genes (5): AKT1, HMOX1, IL18, MAPK8, TP53
